Source: Rummagene, which extracts columns of genes from supplementary tables. Genes are given as human symbols even where the study used another organism, and not in the table's order.

Genes (9): TRIM56, PDK1, CDK2, STK3, CDK7, MED1, ZNF213, RBCK1, USP15
Column: cancers-14-05206.nxml--Cancer_Hallmarks
Caption: with the anti-estrogen therapy resistance of BC. Information about these miRNAs is summarized in **Table 3**  MiRNAs linked with anti-estrogen therapy resistance of ER+ BCERα, TIMP3ERαERα, LY6KGOLT1AKLF4FOXP1, HDAC4ATG7, LC3-IIUCP2PTENPDL1ERα, CDKN1B, BRCA1KRASADIPOQ, ESR1ERα, WNTE2F7FOXO1ERα, HER4RUNX2, AMOTCMYBSOX4JMJD2BAKT2CDK6E2F1CDK2p21 and PTENCLTCADAM22HDAC4

Genes (17): FOXO1, GOLT1A, E2F1, KRAS, UCP2, CDK2, CD274, ADAM22, PTEN, SOX4, KLF4, E2F7, HDAC4, CLTC, CDK6, AKT2, KDM4B
Column: cancers-14-05206.nxml--Target

Paper: PMC9655708
